Paper: PMC8479395
Source: Rummagene, which extracts columns of genes from supplementary tables. Genes are given as human symbols even where the study used another organism, and not in the table's order.

Column: main.nxml--Upregulated_in_TAMs
Caption: factor analyses revealed a downregulation of the central lipogenic transcription factors SREBF1 and 2 (**Table 2**)  Transcription factors regulating DEGs in TAMs vs. AMs as predicted by iRegulonTFMYBSPI1KLF6SOX4GABPASREBF1TAF1ASRFSREBF2
Genes (10): BATF CEBPG E2F4 FOXM1 GATA2 NAP1L1 TCF12 TEAD4 TF ZNF503

Column: main.nxml--Unnamed_2
Genes (10): GABPA KLF6 MYB SOX4 SPI1 SREBF1 SREBF2 SRF TAF1A TF
